Paper: PMC3595527
Gene lists read by software from the paper's tables and supplementary files (Rummagene). Names were converted to human gene symbols, whatever the organism studied; row order is not kept.

Column: kft018.nxml--Human_ortholog
Caption: the yeast genes required for dieldrin tolerance, many of which are conserved in humans (**Table 3**)  Selected Yeast Genes Required for Dieldrin Tolerance and Their Human OrthologsSLC7A1PRKAR2APFKFB1EIF2AK4ETEANF1DLATDLDNPRL2PDHBPDHXKRASRMND5ARANBP10
Genes (14): DLAT DLD EIF2AK4 FAF2 KRAS NF1 NPRL2 PDHB PDHX PFKFB1 PRKAR2A RANBP10 RMND5A SLC7A1
